Paper: PMC10520398
Gene lists read by software from the paper's tables and supplementary files (Rummagene). Names were converted to human gene symbols, whatever the organism studied; row order is not kept.

Column: GHFBB-16-319.nxml--display_name
Caption: The 11 central proteins and their centrality properties are shown in **Table 1**  Central nodes and the related centrality parameters of liver cancer networkGAPDHTP53EGFRMYCINSALBIL6AKT1VEGFACDH1HRAS
Genes (11): AKT1, ALB, CDH1, EGFR, GAPDH, HRAS, IL6, INS, MYC, TP53, VEGFA
